Gene lists read by software from the paper's tables and supplementary files (Rummagene). Names were converted to human gene symbols, whatever the organism studied; row order is not kept.

Genes (33): FMNL2 WNK1 NRBP1 CD47 ACTR2 ARHGAP21 MINK1 DST DOCK9 EPB41L2 DNM2 RNPS1 CKAP5 MTSS2 KIF1A OPCML CADPS SBF1 RAB3GAP1 TPD52L1 KIF21A NRXN2 CLASP2 RPS24 GABRG2 CLTC ELMOD1 MAPK8IP3 SH3GLB2 SGCE TACC2 PICALM DLG1
Column: supp_064931.117_Supplemental_Tables_S1-S7.xlsx-Supplementary_Table_S7-Unnamed_3
Caption: Supplemental Material

Paper: PMC5855957
